Gene lists read by software from the paper's tables and supplementary files (Rummagene). Names were converted to human gene symbols, whatever the organism studied; row order is not kept.

Genes (26): ADGRE2, ASXL1, CBL, CD177, CXCR4, CYP26B1, DNMT3A, ETNK1, FCGR1A, GATA2, HLA-B, HRH4, JAK2, MITF, MRGPRX2, NLRP3, NRAS, PDGFRA, PLCG2, RASGRP4, RUNX1, SRSF2, TET2, TLR1, TPSAB1, ZNF521
Column: cimb-46-00689.nxml-Table_1-Gene

Genes (5): HLA-B, HLA-DRB1, HTT, MT-CYB, MUC3A
Column: cimb-46-00689.nxml-Table_3-Genes

Paper: PMC11506785
